Gene lists read by software from the paper's tables and supplementary files (Rummagene). Names were converted to human gene symbols, whatever the organism studied; row order is not kept.

Genes (11): NPPB, S100A9, NPPA, S100A8, CYBB, IL10, CCL2, NOX4, IL6, GAPDH, COL3A1
Column: thnov15p8587.nxml-Table_1-Gene

Paper: PMC12374730
